Paper: PMC13601611
Gene lists read by software from the paper's tables and supplementary files (Rummagene). Names were converted to human gene symbols, whatever the organism studied; row order is not kept.

Column: 41408_2026_1562_MOESM6_ESM.docx-0-Antibody
Genes (16): CD2, CD4, CD5, CD7, CD8A, ITGAE, MLH1, MSH2, MSH6, MYC, NCAM1, PMS2, SETD2, TIA1, TNFRSF8, TP53
